Source: Rummagene, which extracts columns of genes from supplementary tables. Genes are given as human symbols even where the study used another organism, and not in the table's order.

Genes (19): ALDH3A2, ALDH18A1, ALDH7A1, ALDH8A1, ALDH1A1, ALDH1L2, ALDH1A3, ALDH16A1, ALDH2, ALDH1A2, ALDH1L1, ALDH5A1, ALDH3A1, ALDH4A1, ALDH6A1, ALDH1B1, ALDH9A1, ALDH3B2, ALDH3B1
Column: jci-135-191276-s110.xlsx-Fig_2C-Unnamed_0

Paper: PMC12259252
